Paper: PMC9886283 (part 23 of 238)
Gene lists read by software from the paper's tables and supplementary files (Rummagene). Names were converted to human gene symbols, whatever the organism studied; row order is not kept.

Column: Table1.XLSX-target_module_up_symbol-Unnamed_196
Caption: Click here for additional data file
Genes (2494): AAK1 AATF ABCA7 ABCB6 ABCC1 ABCC10 ABCC5 ABCD1 ABCE1 ABCF1 ABHD2 ABHD4 ABHD5 ABHD6 ABR ACAA1 ACAD10 ACE ACLY ACOT11 ACOT9 ACTN1 ACTN3 ADA2 ADAM11 ADAMTS2 ADAMTS9 ADAT1 ADCY6 ADD2 ADGRG1 ADGRL4 ADH1C ADH5 ADNP ADO ADPGK ADPRH ADRA2C ADRB1 ADRB2 AEN AFAP1 AFDN AFG2B AGER AGFG2 AGL AGR2 AHCTF1 AHR AIFM1 AK1 AK5 AKAP10 AKAP8L AKR1A1 AKR1B1 AKR1C3 AKR7A2 AKT1 ALAS1 ALDH1A1 ALDH2 ALDH3A1 ALDH6A1 ALDH7A1 ALDH9A1 ALG3 AMD1 AMOTL2 AMPD1 AMT ANAPC13 ANAPC2 ANGEL1 ANKEF1 ANKHD1 ANKRA2 ANKRD26 ANKRD28 ANKZF1 ANO1 ANO2 ANOS1 ANP32A ANP32B AOPEP AP1G1 AP1S2 AP3M2 AP3S1 AP4E1 APAF1 APBB2 APBB3 APC2 APMAP APOBR APOD APOE APOL2 APOL3 APPBP2 APPL2 AR ARF1 ARF4 ARF6 ARFGEF1 ARFGEF2 ARHGAP19 ARHGAP25 ARHGAP44 ARHGEF15 ARHGEF2 ARHGEF4 ARHGEF5 ARID1A ARID5A ARID5B ARK2N ARL1 ARL14 ARL15 ARL2BP ARL4C ARL8B ARMCX1 ARMCX2 ARMCX3 ARMCX4 ARPC4 ARPC5L ARSJ ART4 ASAP2 ASAP3 ASB1 ASB8 ASB9 ASCC2 ASF1B ASH1L ASIC2 ASIC3 ASNSD1 ASPH ASPN ASRGL1 ATF1 ATF6B ATG14 ATG4A ATG7 ATP1A3 ATP1B1 ATP1B2 ATP1B3 ATP2C1 ATP5F1A ATP5IF1 ATP5MC2 ATP6V0B ATP6V0D1 ATP6V0E2 ATP6V1E1 ATP7A ATP8B2 ATP9A ATRNL1 ATXN10 AURKAIP1 B2M B4GAT1 BACE2 BACH1 BAD BAHD1 BANF1 BAZ1A BBS10 BCAN BCAS2 BCKDK BCL10 BCL11A BCL7B BCL7C BECN1 BEST1 BHLHE40 BICDL1 BIN1 BIRC2 BLCAP BLNK BLVRB BMAL2 BMI1 BMP2K BMX BNC1 BNC2 BNIP3L BORA BORCS6 BRAP BRF2 BRPF1 BRSK2 BSDC1 BST2 BTBD1 BTK BTN2A1 BTN3A1 BUB1B BUD23 BZW1 C11orf58 C1orf174 C2 C2orf68 C6 C9orf78 CA11 CA4 CA6 CAB39L CABYR CACNA2D1 CACNA2D3 CACNB3 CACNG3 CACTIN CADM1 CADM3 CALCOCO2 CALD1 CALU CAMK1G CAMK2B CAND1 CAPN11 CAPZA2 CARD10 CARHSP1 CASC3 CASD1 CASP1 CASP10 CASP2 CASP7 CASP9 CASQ1 CASQ2 CASS4 CASZ1 CAT CAV2 CBLB CBR1 CBR3 CBX3 CBX7 CC2D1A CCDC177 CCDC186 CCDC22 CCDC25 CCDC88C CCDC92 CCDC93 CCL18 CCL2 CCN4 CCNA1 CCNA2 CCNF CCNO CCP110 CCR4 CCT2 CCT4 CCT8 CD14 CD160 CD200 CD22 CD226 CD28 CD36 CD52 CD53 CD55 CD59 CD63 CD7 CD79B CD81 CD84 CD86 CDADC1 CDC123 CDC25A CDC25C CDC27 CDC34 CDC40 CDC42BPB CDC7 CDC73 CDCA3 CDCA4 CDH13 CDH19 CDH2 CDH5 CDK1 CDK12 CDK19 CDK3 CDK6 CDK7 CDKAL1 CDKN3 CDR2 CDT1 CEBPA CEBPD CEBPZ CELSR1 CEMIP2 CENPA CENPI CENPM CEP104 CEP162 CEP164 CEP295 CEP68 CEP70 CERS6 CES1 CFAP410 CFAP44 CFAP45 CFH CFP CGRRF1 CHAF1A CHCHD7 CHEK1 CHERP CHFR CHI3L1 CHKB CHM CHMP2A CHMP3 CHMP4A CHPT1 CHRD CHRNA10 CHST8 CHUK CIITA CILK1 CIRSR CKAP5 CKS1B CKS2 CLASP1 CLCN2 CLDN10 CLDN4 CLDN7 CLDND1 CLEC10A CLEC2B CLEC5A CLIC5 CLIP2 CLK2 CLN5 CLN8 CLP1 CLTB CMA1 CMC2 CMTM6 CNGA1 CNIH1 CNIH3 CNKSR1 CNKSR2 CNNM2 CNNM4 CNOT4 CNTRL COA1 COA4 COIL COL18A1 COL4A3 COL6A3 COL8A2 COLEC12 COMMD4 COPB2 COPS3 COPS8 COQ10B COQ3 COQ8A CORO1C CORO2B CORT COX17 COX5B CP CPD CPNE6 CPNE7 CPSF6 CPVL CR1 CREB3L2 CRELD2 CRHR1 CRIP1 CRKL CRMP1 CROT CRY1 CRY2 CRYBG3 CRYZ CSAD CSGALNACT1 CSK CSNK1D CSNK1E CSNK2A2 CSRNP3 CTCF CTDNEP1 CTF1 CTH CTNNA1 CTNNAL1 CTR9 CTRL CTSD CTSL CTSO CTSW CUEDC2 CUL2 CUL3 CUL7 CUX1 CX3CR1 CXCL14 CXCL2 CXCR4 CYB5R1 CYB5R4 CYBB CYC1 CYP26B1 CYP2C18 CYP4F11 CYP7B1 CYTH1 CYTH2 CYTH3 CYTIP DAAM1 DAG1 DAPK2 DAZAP1 DBF4 DBF4B DBN1 DBR1 DBT DCAF17 DCAF4 DCLK1 DCLK2 DCP2 DCPH1 DCPS DDB2 DDO DDR1 DDR2 DDX10 DDX18 DDX23 DDX25 DDX39A DDX42 DDX43 DDX46 DDX50 DDX54 DDX56 DDX60 DECR1 DEFB1 DENND1A DENND2D DENND4B DENND5A DENND6B DEPTOR DFFB DGKA DGKQ DHCR7 DHDDS DHRS9 DHX15 DHX16 DHX32 DIO1 DIP2C DIPK2B DIRAS2 DKK2 DKK3 DLG1 DLG2 DLG3 DLGAP5 DMAC2 DMAC2L DMTF1 DNAH17 DNAH6 DNAI2 DNAJA1 DNAJA2 DNAJB2 DNAJB9 DNAJC11 DNAJC3 DNAJC7 DNAJC9 DNAL4 DNMBP DOC2A DOCK1 DOHH DOK4 DONSON DPF3 DPP4 DR1 DRAP1 DRC9 DSG2 DSN1 DSP DTX2 DUSP26 DUSP3 DUSP7 DVL3 DYNC1I2 DYNC2H1 DYNLT3 DYSF DZIP1 E2F2 E2F4 EBAG9 ECD ECHDC2 EDA EDEM1 EED EEF1A1 EFCAB11 EFCAB14 EFHC1 EFNA1 EFNB3 EFR3A EGF EGFR EGLN3 EHD3 EHF EIF2AK2 EIF2AK3 EIF2B2 EIF2B5 EIF2S2 EIF3I EIF3M EIF4A1 EIF4A3 EIF4B EIF4EBP1 EIF5 ELF1 ELF2 ELOC ELOVL4 EMC8 EMD EML2 EML3 ENO1 ENOX2 ENPP4 ENTPD1 ENTPD3 ENTREP2 EOGT EP300 EPB41L5 EPHB2 EPN2 EPRS1 EPS8 ERAP2 ERBB4 ERCC5 ERCC6L ERCC8 ERGIC2 ERLIN1 ERMAP ERN1 ERO1A ERP44 ESD ESR1 ESRP1 ESRP2 ETFB ETV4 EVI2A EVL EXO1 EXOC3 EXOC7 EXT2 EZH1 EZH2 F3 FAAH FABP3 FABP4 FAIM FAM111A FAM114A1 FAM20B FAM222B FAM3A FAN1 FARP1 FARS2 FARSA FASTKD3 FAT4 FAXDC2 FBL FBLN5 FBXL15 FBXL18 FBXO11 FBXO2 FBXO7 FBXO9 FCER1A FCGR2B FCGR2C FDPS FDX1 FERMT1 FERMT2 FES FEZ2 FFAR3 FGD2 FGF14 FGF5 FGFBP1 FGFR1 FGFR2 FGFR4 FHL5 FHOD3 FIBP FIG4 FKBP14 FKBP3 FLCN FLG FLOT2 FLRT3 FLVCR2 FMO1 FN3KRP FNDC3A FOSL1 FOSL2 FOXC2 FOXO4 FRG1 FRK FRMPD1 FRMPD4 FRS2 FRY FRZB FSD1 FTSJ1 FUT9 FXN FXYD6 FZD1 FZD5 FZD6 FZD9 G3BP2 GAB1 GABBR2 GABPB1 GABRA1 GABRA4 GABRA5 GABRB1 GABRG3 GAD2 GADD45A GADD45B GAGE1 GAL GALE GALK2 GALNT11 GALNT2 GALNT6 GALNT7 GAN GAR1 GARRE1 GART GATD3 GCAT GCC1 GCC2 GCH1 GCK GCKR GDAP1 GDF10 GDI2 GEMIN4 GFER GFOD1 GFOD2 GGA1 GGCT GGT5 GIGYF2 GINS1 GIT1 GJB1 GLA GLI2 GLIPR1 GLO1 GLOD4 GLRX GLRX2 GLS GLS2 GLT8D1 GLUL GMEB1 GMEB2 GMNN GNA11 GNA13 GNA15 GNAI2 GNAZ GNB1 GNB2 GNB5 GNG12 GNG13 GNG5 GNL3 GNPDA1 GNS GOLGA2 GOLGA5 GOLGB1 GOLIM4 GP5 GPATCH2 GPATCH2L GPATCH8 GPBP1L1 GPC1 GPC4 GPER1 GPI GPLD1 GPM6B GPR132 GPR162 GPR19 GPR20 GPR4 GPR85 GPR87 GPRASP1 GRAMD2B GRAP GRAP2 GRB14 GREB1 GRIK1 GRIK4 GRK3 GRK5 GRM5 GRN GRPEL1 GRSF1 GSDMB GSK3B GSS GSTA4 GSTM2 GSTP1 GTF2A2 GTF2H1 GTF2H5 GTF3C2 GTPBP4 GTPBP8 GUCY1B1 GUF1 GULP1 GYG1 GYS2 H1-2 H2AC6 H2AC8 H2AJ H2BC12 H2BC5 HABP4 HACD2 HADH HAUS5 HAX1 HBEGF HBP1 HCFC1R1 HDAC1 HDAC2 HDAC6 HDDC2 HEATR6 HECA HEMK2 HERC3 HERC4 HERC6 HES2 HEXA HHEX HIC2 HIGD1A HIKESHI HIRA HJURP HK3 HLA-B HLA-C HLA-DMA HLA-DMB HLA-DOA HLA-DRA HLA-E HMGB2 HMGCR HMGN1 HMGN4 HMMR HMOX1 HNRNPA2B1 HNRNPC HNRNPD HNRNPF HNRNPH3 HOMER1 HOOK1 HOOK2 HOXA1 HOXA5 HOXA6 HOXB5 HOXC5 HOXC6 HPCA HPF1 HPRT1 HPS1 HPSE2 HS2ST1 HS3ST1 HS3ST3A1 HSD17B11 HSD17B12 HSD17B3 HSD17B6 HSD17B7 HSF4 HSPA13 HSPA4 HSPA5 HSPA8 HSPA9 HSPB3 HSPD1 HSPH1 HTATSF1 HTR1E HYAL3 HYAL4 HYI HYOU1 IBTK ICAM1 ICAM3 ICAM4 ICAM5 ICMT ICOSLG ID2 IDI1 IDO1 IDS IDUA IER2 IFNGR2 IFT25 IFT27 IFT70A IFT88 IGF1R IGFBP5 IGHMBP2 IK IKBKB IKBKE IKZF1 IKZF5 IL10RA IL12RB2 IL13RA1 IL15RA IL1B IL1R1 IL21R IL24 IL36R IMP3 IMPDH1 IMPDH2 INHBB INPP1 INPP4A INPP4B INPP5D INPP5F INPP5J INPP5K INTS3 INTS7 INTS9 IPO7 IRAK3 IRF1 IRF9 IRX5 ISCU ISOC2 IST1 ITCH ITGA1 ITGAE ITGB8 ITPKA ITPR3 ITSN1 ITSN2 JADE1 JAK1 JMJD4 JOSD1 JPT1 JRKL KALRN KAT7 KAZN KCMF1 KCNA5 KCNAB3 KCNC1 KCNC4 KCND3 KCNH6 KCNIP2 KCNJ3 KCNJ4 KCNJ6 KCNK10 KCNK12 KCNK15 KCNK5 KCNMB1 KCNMB4 KCNN3 KCTD13 KCTD15 KCTD17 KCTD3 KDELR2 KDELR3 KDM2A KDM4B KDM5A KDM5B KDR KHDRBS1 KHDRBS2 KHSRP KIAA0040 KIAA0513 KIAA0753 KIAA1549L KIDINS220 KIF14 KIF15 KIF18B KIF2A KIF2C KIF3A KIFC1 KLF10 KLF12 KLF3 KLF7 KLF8 KLHDC3 KLHDC8A KLHL20 KLHL21 KLHL23 KLHL26 KLHL3 KLHL4 KLHL9 KLK13 KLKB1 KLRB1 KLRF1 KNOP1 KPNA4 KPNB1 KREMEN2 KRIT1 KRT10 KRT17 KRT2 KRT32 KYAT3 LAD1 LAG3 LAMB2 LAMP1 LAMTOR3 LARS1 LBR LCN2 LDAH LDLRAP1 LEF1 LEMD3 LEPR LETM1 LETMD1 LFNG LGALS3BP LGALS8 LGALSL LGMN LHFPL2 LHPP LHX2 LIAS LIG1 LIG4 LIMD2 LIMK2 LIMS2 LIN7A LIPE LIPG LLGL1 LMAN1 LMF1 LMOD1 LOXL1 LPAR2 LPGAT1 LPL LRCH3 LRIG2 LRP10 LRP12 LRPPRC LRRC15 LRRC59 LRRC8B LRRC8E LSM1 LSM14A LSM2 LSM3 LSM4 LSM7 LSM8 LSR LTBP3 LTF LXN LY6G5C LY6H LY86 LY9 LY96 LYN LYPD3 LYPLA1 LYRM1 LZTR1 LZTS1 MACO1 MAD2L1BP MAF MAFF MAGED1 MAGED2 MAGEL2 MAMLD1 MAN1A2 MAN1B1 MAN2B2 MAN2C1 MANBA MAP1LC3B MAP2K3 MAP2K5 MAP3K3 MAP3K4 MAP4K2 MAP7D3 MAPK8IP2 MAPKAPK2 MAPKBP1 MAPRE2 MAPRE3 MARK1 MARK4 MAST1 MAST4 MATN2 MAU2 MAZ MBIP MBNL1 MBTD1 MBTPS1 MC4R MCM3AP MCM6 MCOLN1 MCPH1 MCTS1 MDH1 MDH2 ME1 ME2 MED1 MED13L MED20 MED22 MED23 MED25 MED28 MED6 MED7 MED9 MEF2D MEGF8 MELK MEPCE METAP1 MFHAS1 MGAT1 MGAT2 MGAT3 MGAT4C MICA MICAL1 MICALL1 MICU2 MID2 MILR1 MINDY1 MINDY2 MINDY3 MITF MKNK2 MLEC MLLT11 MLX MLXIP MMACHC MMP1 MMP15 MMP16 MMP24 MMRN2 MN1 MNAT1 MOCS1 MOK MORF4L2 MOSPD1 MPHOSPH9 MPP2 MRM3 MROH7 MRPL12 MRPL16 MRPL17 MRPL19 MRPL3 MRPL35 MRPL42 MRPS27 MRPS30 MRPS33 MS4A1 MS4A6A MSH6 MSL1 MSR1 MSRA MT1F MTA2 MTAP MTHFD2 MTHFD2L MTSS2 MTX2 MUC1 MVK MX1 MYB MYBPC1 MYCBP MYCBP2 MYD88 MYDGF MYH14 MYH7B MYL9 MYNN MYO16 MYO1E MYO9A MYOF MYOZ3 MYT1 MZF1 N4BP3 NAA15 NAA16 NAA40 NAAA NAB2 NABP1 NAP1L1 NAPG NARS2 NAT9 NAV3 NBN NBR1 NCAPG NCAPG2 NCAPH2 NCBP1 NCF2 NCKAP1 NCSTN NDC80 NDOR1 NDP NDUFA1 NDUFA3 NDUFAF3 NDUFB5 NDUFB6 NEB NEBL NECAB2 NECAP1 NECTIN1 NEK11 NEK3 NEK9 NEMP1 NET1 NEU3 NEUROD6 NFATC4 NFE2 NFIB NFKB2 NFKBIE NFRKB NHEJ1 NHLH1 NHP2 NID2 NINJ2 NIPSNAP1 NISCH NIT2 NLE1 NLGN4Y NLRP2 NMB NMI NMRK1 NNAT NNMT NOAZFP NOC3L NOD1 NOD2 NOL8 NOP10 NOTCH1 NOVA2 NOX4 NPC1 NPC2 NPIPB3 NPM3 NPR1 NPR3 NPRL3 NPTX1 NPY NQO1 NR4A3 NRBP1 NRN1 NSD3 NSUN5 NT5DC3 NTSR2 NUAK1 NUCB2 NUCKS1 NUDCD3 NUDT1 NUDT18 NUDT9 NUP107 NUP153 NUP160 NUP42 NUP43 NUP62 NUP88 NUPR1 NVL NXPH4 OAS1 OAS2 OAT OBSL1 ODC1 OGFOD1 OGFOD2 OLA1 OPLAH OR10H3 OR12D2 OR12D3 ORC4 ORC6 ORMDL2 OS9 OSBPL11 OSBPL2 OSBPL9 OSER1 OSMR OSTM1 OTUB2 OXCT1 OXSR1 OXTR P2RX4 P2RY13 P2RY14 P2RY2 P4HA1 P4HA2 PABPC4 PACSIN2 PACSIN3 PAFAH1B1 PAFAH2 PAIP2B PAK2 PAK3 PAK4 PAK5 PALM PAMR1 PAN2 PANK4 PARG PARM1 PARP11 PARP16 PARP2 PARP6 PARP8 PATJ PAX3 PBK PBXIP1 PCBP4 PCCB PCDH8 PCDHGC3 PCGF2 PCGF3 PCID2 PCK1 PCOLCE2 PCSK7 PDAP1 PDCD1LG2 PDCD4 PDCD5 PDE6B PDE7B PDHB PDHX PDIA2 PDIA5 PDK1 PDK2 PDLIM2 PDLIM3 PDP1 PDS5A PDXDC1 PDYN PDZD7 PDZRN3 PEBP1 PECR PEG3 PELI1 PELI2 PER1 PEX12 PFAS PFKFB1 PFKFB3 PFKFB4 PGAM1 PGAP2 PGAP3 PGBD5 PGD PGLS PGM1 PGM5 PGRMC1 PHF11 PHF3 PHGDH PHKG2 PHLDA3 PHLPP2 PI4K2A PIAS1 PIEZO2 PIGB PIGL PIGN PIGO PIGQ PIGR PIGV PIK3C3 PIK3CA PIK3CG PIN4 PINK1 PIP4K2B PIPOX PISD PITPNM1 PITX2 PKD1 PKNOX2 PLA2G12A PLA2G5 PLA2G6 PLA2G7 PLAAT1 PLAAT4 PLAGL2 PLCB2 PLCB3 PLCB4 PLCG1 PLD1 PLEKHA2 PLEKHA6 PLEKHO1 PLK4 PLN PLPP3 PLS1 PLS3 PLXNB1 PLXNB3 PMAIP1 PMEPA1 PML PMP2 PMPCA PNKP PNO1 PNOC PNPLA3 PNPLA4 PNPO PODXL2 POF1B POLD1 POLD3 POLDIP2 POLE2 POLR1C POLR1E POLR2E POLR2G POLR2I POLR2K POLR3C POLR3D POLR3F POLR3K POMGNT1 POMT1 POPDC2 POSTN POU6F1 PPA2 PPARG PPARGC1A PPBP PPCS PPFIA2 PPFIA3 PPFIA4 PPIC PPIF PPIH PPM1E PPME1 PPOX PPP1CC PPP1R12A PPP1R13B PPP1R2 PPP1R37 PPP1R8 PPP2R1B PPP2R2A PPP2R2B PPP2R5A PPP6R2 PPWD1 PRC1 PRDM1 PRDM10 PRDM2 PRDM4 PRDX3 PRELID3B PRELP PRF1 PRICKLE3 PRIM2 PRKCH PRKCQ PRKCSH PRKD2 PRKDC PRKRA PRKX PRLR PRMT1 PRODH PROM1 PROS1 PRP4K PRPF18 PRPF4 PRPH2 PRPS2 PRR15L PRRG2 PRRX2 PRSS16 PRSS8 PRUNE1 PSMA4 PSMB4 PSMC2 PSMD3 PSMD6 PSMD8 PSMD9 PSME1 PSME3IP1 PSMF1 PTBP1 PTCD2 PTCH2 PTGES PTK2B PTOV1 PTP4A2 PTPN1 PTPN11 PTPN21 PTPN3 PTPN9 PTPRB PTPRC PTPRF PTPRM PTPRO PTPRT PTPRZ1 PTTG1 PUM3 PUS1 PUS7 PUS7L PXMP2 PYGL QPCT QSER1 QTRT1 R3HCC1 R3HCC1L RAB11A RAB11FIP2 RAB15 RAB21 RAB22A RAB32 RAB3GAP1 RAB4A RAB5A RAB5C RAB6A RAB6B RAB9A RABAC1 RABEP1 RABIF RABL3 RAC2 RAC3 RACGAP1 RADX RALB RALGDS RANBP10 RANBP9 RAP1A RAP2B RAPGEF5 RARRES1 RASA1 RASA4 RASAL1 RASAL2 RASSF2 RB1 RBBP4 RBBP7 RBFOX2 RBL1 RBM14 RBM15B RBM23 RBM28 RBM3 RBM34 RBM39 RBM5 RBM6 RBP4 RC3H2 RCN2 RCOR1 RCOR3 RDH11 RDX REEP2 REEP5 REL RETREG1 RETREG3 REXO2 REXO4 RFC3 RFC4 RFPL2 RFX3 RFXAP RGL2 RGP1 RGS16 RGS17 RHBDL1 RHEB RHOA RIBC2 RIC3 RIC8A RIF1 RIGI RING1 RIOK3 RIPK1 RIPK2 RIPOR1 RIT1 RLF RMC1 RMDN3 RMI1 RNASE6 RNASEH1 RNASEH2A RNASEL RNF10 RNF103 RNF114 RNF115 RNF122 RNF138 RNF14 RNF144A RNF19B RNF4 RNF40 RNF41 RNF44 RNF6 RNFT2 RNMT ROM1 ROR2 RPA4 RPAP2 RPGR RPGRIP1L RPIA RPL13A RPL26L1 RPL30 RPL31 RPL34 RPL35A RPL36 RPL36AL RPL37A RPL38 RPL41 RPL6 RPLP0 RPLP1 RPP30 RPRD2 RPS13 RPS14 RPS15A RPS19 RPS2 RPS23 RPS27A RPS27L RPS3A RPS6KA6 RPS6KB1 RPS6KB2 RRM2 RRP1 RRP15 RRP9 RRS1 RSAD1 RSAD2 RSF1 RSRP1 RTL8A RTN1 RTN3 RTP4 RTRAF RUFY1 RUNX1 RWDD1 RXYLT1 RYR2 RYR3 S100A10 S100A11 S100A3 S1PR5 SAC3D1 SACS SAE1 SAMD14 SAMD4B SAMD9 SAP30 SAR1B SAT1 SBF1 SBNO1 SCAF8 SCAMP3 SCAMP4 SCD SCEL SCML1 SCN1B SCN3A SCN4A SCN7A SCN8A SCNN1A SCNN1D SCRN3 SCUBE2 SDAD1 SDC2 SDF2 SDHB SEC14L1 SEC14L5 SEC24A SEC24D SEC61A1 SEH1L SELENBP1 SELENOT SELENOW SELL SEMA3F SERBP1 SERF2 SERINC3 SERINC5 SERPINB13 SERPINB5 SERPINB6 SERPINE1 SERTAD2 SESN1 SETD3 SETD5 SETX SF1 SFPQ SFRP1 SFRP5 SFXN1 SGCA SGCB SGCD SGSM2 SGSM3 SH2B1 SH2B3 SH3BGR SH3BGRL SH3BGRL3 SH3GLB1 SH3TC1 SHC1 SHLD2 SHOC2 SHQ1 SIAH2 SIDT1 SIDT2 SIGLEC7 SIGLEC9 SIRPA SIRT4 SIRT5 SIRT6 SIVA1 SKIC8 SLAMF1 SLC11A1 SLC12A5 SLC12A7 SLC12A9 SLC14A1 SLC14A2 SLC15A3 SLC17A5 SLC19A2 SLC20A1 SLC23A2 SLC24A2 SLC25A1 SLC25A13 SLC25A32 SLC25A38 SLC25A44 SLC25A46 SLC27A3 SLC27A6 SLC28A3 SLC2A11 SLC2A6 SLC2A8 SLC33A1 SLC35A2 SLC35A3 SLC35F2 SLC37A4 SLC38A10 SLC3A2 SLC43A3 SLC44A1 SLC44A4 SLC4A3 SLC50A1 SLC61A1 SLC67A2 SLC6A1 SLC6A12 SLC6A9 SLC7A10 SLC7A11 SLC9A5 SLC9A7 SLC9D1 SLCO3A1 SLCO4A1 SLFN12 SLIT3 SLITRK2 SLITRK5 SLTM SMAD3 SMARCA2 SMARCAL1 SMARCB1 SMC1A SMG1 SMG6 SMG8 SMG9 SMIM7 SMNDC1 SMPD1 SMUG1 SNAP25 SNAP29 SNAPC1 SNAPC2 SNAPC5 SNCG SND1 SNF8 SNRK SNRPA1 SNRPC SNRPD1 SNRPD2 SNRPE SNRPF SNUPN SNX11 SNX13 SNX27 SNX6 SNX7 SOAT1 SOBP SORBS3 SORD SOWAHC SOX15 SOX18 SOX2 SOX21 SOX3 SOX4 SOX9 SP1 SP110 SP3 SP4 SPAG4 SPAG5 SPATA7 SPATS2 SPATS2L SPCS1 SPCS3 SPDEF SPG11 SPI1 SPINT2 SPN SPR SPRY1 SPRY2 SPSB3 SPTBN5 SPTLC1 SQLE SQOR SQSTM1 SRC SREK1IP1 SRGAP3 SRM SRP54 SRP72 SRSF3 SRSF6 SRSF7 SSBP2 SSBP3 SSNA1 SSR3 ST18 ST7 ST8SIA3 STAG1 STAP1 STAP2 STARD8 STAT3 STEAP1 STEEP1 STIL STK10 STK16 STK17A STON1 STT3A STX4 STXBP1 STXBP2 STXBP5L STYK1 SUB1 SUCLG1 SUCLG2 SUGCT SULT1A1 SULT4A1 SUPT16H SURF1 SURF2 SUSD5 SUV39H1 SV2A SYK SYNDIG1 SYNJ2BP SYNPO SYP SYT13 SYT17 TAB2 TAC1 TACC3 TACO1 TADA3 TAF1 TAF10 TAF11 TAF1C TAF4 TAF5L TAF6L TALDO1 TAOK2 TAOK3 TARS2 TAS2R16 TASL TASOR TASOR2 TATDN2 TBC1D4 TBC1D9 TBCA TBCC TBPL1 TBR1 TBX2 TBXA2R TCF3 TCF7L1 TCFL5 TCIM TCN2 TCTA TCTN3 TDP1 TEF TEKT2 TERF1 TERF2 TERT TESK2 TEX261 TEX264 TF TFAP2C TFAP4 TFB2M TFE3 TFEC TGFB1 TGFB3 TGOLN2 TGS1 THAP10 THAP4 THAP7 THBS1 THBS3 THNSL2 THOC1 THOC6 THYN1 TICAM1 TIMELESS TIMM13 TIMM22 TIMM8A TIMP4 TIPARP TJAP1 TJP1 TK1 TLCD3A TLN2 TLR3 TM2D1 TM4SF1 TM6SF1 TMBIM1 TMCC1 TMCO1 TMED1 TMED2 TMEM106C TMEM109 TMEM135 TMEM151B TMEM185B TMEM230 TMEM35A TMEM41B TMEM43 TMEM8B TMEM97 TMEM9B TMOD2 TMPO TMX1 TNC TNFAIP1 TNFAIP8 TNFRSF10B TNFRSF12A TNFSF8 TNFSF9 TNKS TNN TNNI2 TNXB TOMM20 TOMM34 TOP3A TOP3B TOR1B TOR3A TP53 TP53BP1 TP73 TPCN1 TPP1 TPPP TPR TPX2 TRANK1 TRAPPC10 TRAPPC12 TRAPPC14 TRAPPC2 TRAPPC4 TRAPPC6A TREX2 TRIAP1 TRIM13 TRIM2 TRIM23 TRIM27 TRIM5 TRIP10 TRIP12 TRIP13 TRIP4 TRMT112 TRMT2B TRNAU1AP TRPC6 TRPM2 TRPV4 TSC22D2 TSC22D4 TSEN2 TSHZ2 TSKS TSNAX TSNAXIP1 TSPAN2 TSPAN6 TSPAN8 TSPO TSPYL1 TSR2 TTC1 TTC22 TTC3 TTC38 TTC4 TTK TTLL1 TUBB TUBB6 TUBG1 TUG1 TUSC2 TVP23B TWSG1 TXN TXNDC9 TXNL4A TYRP1 UBA1 UBAP1 UBAP2 UBE2C UBE2E1 UBE2G1 UBE2L6 UBE2M UBE2V2 UBE3B UBR2 UBR5 UBXN4 UCHL3 UEVLD UFM1 UGDH UGGT2 UGP2 UNC93B1 UPF3A UQCRC1 USB1 USP1 USP10 USP11 USP12 USP16 USP18 USP2 USP21 USP22 USP24 USP27X USP33 USP34 USP36 USP49 USP6NL USP7 USP9X UTP25 UTP3 VAPB VARS1 VCP VCPIP1 VCPKMT VEGFC VEZF1 VIPAS39 VIPR2 VOPP1 VPS13B VPS16 VPS28 VPS37C VPS4A VPS4B VPS51 VRK1 VSNL1 VTI1B WAC WAPL WARS1 WASHC3 WASHC5 WBP1L WDR11 WDR12 WDR13 WDR3 WDR44 WDR45B WDR47 WDR7 WDR77 WEE1 WFDC1 WHR1 WIF1 WIPI1 WLS WSCD1 WT1 WWTR1 XCL1 XPA XPC XPO1 XPO4 XPO7 XPOT XRCC5 YAP1 YBX1 YJU2B YLPM1 YPEL1 YPEL5 YRDC YTHDC1 YTHDF1 YTHDF2 YWHAB YY1 ZBED1 ZBED2 ZBED8 ZBTB16 ZBTB17 ZBTB33 ZC2HC1C ZC3H7A ZCCHC4 ZDHHC24 ZDHHC7 ZER1 ZFP2 ZFP36 ZFP37 ZFPL1 ZFPM2 ZFR2 ZKSCAN3 ZKSCAN5 ZMIZ1 ZNF10 ZNF134 ZNF14 ZNF154 ZNF174 ZNF175 ZNF211 ZNF219 ZNF22 ZNF222 ZNF225 ZNF235 ZNF24 ZNF266 ZNF273 ZNF274 ZNF277 ZNF280B ZNF302 ZNF318 ZNF331 ZNF335 ZNF33B ZNF35 ZNF350 ZNF384 ZNF419 ZNF426 ZNF440 ZNF442 ZNF446 ZNF451 ZNF473 ZNF500 ZNF557 ZNF586 ZNF609 ZNF623 ZNF668 ZNF671 ZNF688 ZNF710 ZNF74 ZNF75D ZNF76 ZNF764 ZNF768 ZNF804A ZNF84 ZSCAN12 ZSCAN31 ZSCAN32 ZSCAN5A ZSWIM1 ZWINT ZXDC
